Source: Rummagene, which extracts columns of genes from supplementary tables. Genes are given as human symbols even where the study used another organism, and not in the table's order.

Genes (10): RBPMS TFEC MYLIP CHRM2 CREB1 PIWIL1 YWHAQ GPRIN3 OR6N2 GCH1
Column: 18_2019_Article_3079.nxml--Gene
Caption: have shown that SCNAIP plays a role in neuronal degeneration (Table 2, Fig. 1) [**3**]  Summary of genes involved in acute heart rate recoveryACEACHEADRA1BaADRA2BcALG10BBCAT1BCL11ACAV2CCDC141,TTNCHRM2CHRM2dCLPB, INPPL1CNTN3GNG11GRIK2KCNH8MCTP2MED13LNDUFA11NEGR1PAX2PRDM6PRKAG2eRGS6RNF220SCN10ASERINC2SKAPSNCAIPSOX5SYT10

Paper: PMC6529381
